Paper: PMC8666876
Gene lists read by software from the paper's tables and supplementary files (Rummagene). Names were converted to human gene symbols, whatever the organism studied; row order is not kept.

Column: Table_1.docx-0-AHI1
Caption: variants were further filtered by ciliopathy-related genes as described in the previous study (10) (**Supplementary Table 1**)  Click here for additional data file
Genes (18): ARL6 ATXN10 BBS5 B9D1 BBS2 CC2D2A BBS1 BBS4 B9D2 AIPL1 ARL13B CCDC28B C2CD3 ANKS6 ALMS1 BBS10 BBS12 BBS7

Column: Table_1.docx-0-CD96
Caption: variants were further filtered by ciliopathy-related genes as described in the previous study (10) (**Supplementary Table 1**)  Click here for additional data file
Genes (19): DDX59 FUZ CEP83 FLNA DYNC2H1 CSPP1 EXOC4 FREM2 EVC CEP290 EVC2 GANAB CRX CEP164 FGFR1 DNAH2 CEP41 EFNB1 CRB1

Column: Table_1.docx-0-FRAS1
Caption: variants were further filtered by ciliopathy-related genes as described in the previous study (10) (**Supplementary Table 1**)  Click here for additional data file
Genes (18): IFT57 INTU IFT172 INPP5E IFT88 IFT122 IFT140 GJA1 INVS IFT80 KCNJ13 GUCY2D IMPDH1 GLIS2 IQCB1 IFT52 GRIP1 GDF6

Column: Table_1.docx-0-KIAA0586
Caption: variants were further filtered by ciliopathy-related genes as described in the previous study (10) (**Supplementary Table 1**)  Click here for additional data file
Genes (18): MKS1 NMNAT1 PKHD1 NPHP3 PKD2 MKKS BBS9 PKD1 NEK8 NPHP1 OFD1 KIF7 NEK1 LZTFL1 OTX2 NPHP4 MERTK LRAT

Column: Table_1.docx-0-Rab23
Caption: variants were further filtered by ciliopathy-related genes as described in the previous study (10) (**Supplementary Table 1**)  Click here for additional data file
Genes (19): RDH12 RFX3 RD3 RPGRIP1L TCF4 TFAP2A TCTN3 SPATA17 NPHP3 SLC41A1 SDCCAG8 RPGRIP1 ROR2 RFX7 SCLT1 TCTN1 TCTN2 TBC1D32 RPE65

Column: Table_1.docx-0-TTC8
Caption: variants were further filtered by ciliopathy-related genes as described in the previous study (10) (**Supplementary Table 1**)  Click here for additional data file
Genes (13): TMEM67 TMEM231 DYNC2I2 ZNF423 TULP1 WDR19 WDR35 TMEM138 TRIM32 TMEM216 WDPCP TMEM237 DYNC2I1
